Source: Rummagene, which extracts columns of genes from supplementary tables. Genes are given as human symbols even where the study used another organism, and not in the table's order.

Genes (129): CASP8 HRH1 SOD1 PDE3A CASP3 CASP7 GJA1 IL4 CDK4 AR PLAU HTR2A HSD3B1 GSK3B HSD3B2 PTGS2 ADRA2A MAP2 ADRA1B MAPK10 MAPK14 FOSL2 GRIA2 MTOR MT-ND6 F3 CALM1 PIM1 GABRA2 ATP5F1B CHRM5 AKR1B1 PRKACA SCN5A CHRM2 RXRA SIRT1 HTR3A PON1 CCND1 CDKN1A F10 HSP90AA1 PPARG PTGS1 PLA2G4A GABRA6 TP53 PRSS1 SLC6A2 KDR PIK3CG CYP1A2 MMP10 ADRB2 ADH1C STAT3 PGR TOP2A NCOA2 CA2 CAT DPP4 CHRM1 EIF6 MMP2 NR1I2 ADRA1A MAPK1 NOS2 BCL2 LACTB CASP9 ABCC2 PKIA F2 KCNMA1 CTRB1 BAX VEGFA HIF1A CHRM3 MYC CCNA2 RB1 ALB PTPN1 NR3C2 CHRNA7 HTR2C CDK2 DRD1 FASN LTA4H SLC6A3 GABRA1 MMP1 LYZ ADRB1 ADRA1D OPRD1 CAV1 OPRM1 MAOA GABRA3 HMOX1 TGFB1 PRKCA RXRB PPARD CTNNB1 RELA ESR2 NCOA1 CHRM4 F7 GABRA5 MAOB ESR1 ACHE ADH1B AKT1 JUN ADRA2C SLC6A4 CYP3A4 CHRNA2 CHEK1 KCNH2
Column: 12906_2018_2347_MOESM2_ESM.xlsx-Supplementary_table_2-gene_symbol
Caption: database, the compound-target network was constructed from 76 compounds and 130 targets (Additional file **2**)  The compound-target network was consisted by 76 compounds and 130 targets. (XLSX 14 kb)

Paper: PMC6218988
